Paper: PMC12216328
Gene lists read by software from the paper's tables and supplementary files (Rummagene). Names were converted to human gene symbols, whatever the organism studied; row order is not kept.

Column: 41467_2025_60586_MOESM1_ESM.pdf-0-PRIMERS
Genes (23): AHR ALOX12 ALOX15 ALOX5 ALOX5AP CMKLR1 FPR2 GAPDH GPR101 GPR37 HPGD LTA4H LTC4S MGST2 PLA2G2D PTGDS PTGER4 PTGES2 PTGFR PTGIS PTGS2 TBXA2R TBXAS1
